Paper: PMC11322216
Gene lists read by software from the paper's tables and supplementary files (Rummagene). Names were converted to human gene symbols, whatever the organism studied; row order is not kept.

Column: 418_2024_Article_2292.nxml-Table_1-Cytokine_changes_by_IFNg_PMA_LPS_1
Genes (16): IL9, TNF, IL7, CCL7, CXCL9, CCL2, TNFSF10, LIF, KITLG, CCL5, MIF, CXCL10, VEGFA, IL4, IL5, IL6
